Source: Rummagene, which extracts columns of genes from supplementary tables. Genes are given as human symbols even where the study used another organism, and not in the table's order.

Genes (46): CLK3, E2F4, ATF2, RAD50, PWP2, RBL2, FAM199X, CMTM6, ARHGAP17, IARS1, TAF1C, UBE2H, MTPAP, EID2B, ARHGEF15, GAPDH, FAHD2A, VPS37B, TMEM161B, PHYKPL, WDR19, COQ10B, OAZ1, EBP, RAB40B, ETV7, IAH1, OPRPN, AP1B1, EIF2B2, SMAP2, KLHL25, CEP83, MAP2K3, HSD17B12, NXPE3, PHLDA3, WDFY2, TBCEL, EYA2, SORT1, ZNF34, TUBB3, ZER1, MTX3, DCUN1D4
Column: supp_gkq1313_nar-02376-m-2010-File010.xls-Table_S1-Primers_for_qPCR_verification
Caption: Supplementary Data

Genes (281): PIGW, PFAS, ARFIP1, METTL25, MVK, PSMG2, CNPY4, TRAPPC12, RGL1, LRRC49, PHKB, NOC4L, SRD5A1, LTB4R, MRPL40, POFUT1, LRRC56, H2BC14, SAFB, QPCTL, SETDB2, SLC9A5, SLC4A2, TACC3, RFXANK, CREB3, UNC79, C1orf50, TCEANC2, DNAAF19, SLC35A5, NACC1, CISD2, RRP1B, SNAP29, FANCM, DCLRE1B, URB2, IFI27L1, KDM4D, NCAPG, PROSER3, ISCU, CKS1B, CRELD2, ERP29, IFT122, RBM7, LRRC8A, AP4M1, CDS2, IFT74, LARP7, KNTC1, MOSPD2, LRRC42, RPA1, ZC3H18, PTDSS1, REEP6, DCAF6, ATXN7, CIAO1, TCF19, TSHZ1, KIF4A, HSCB, EIF3K, RBBP4, PEX3, PRPF38A, NDUFS6, MPST, SH3BGR, POP1, MFSD11, ESCO2, EXOC3, EEF1B2, RNF40, TUBG1, DMAC2L, TMEM187, NCAPD2, UBTD1, CCT7, SNRPA, SLC49A4, PPP1R7, SMCR8, GPR137C, ZNF664, HMMR, SPATA33, CCNK, SAP30BP, FAM162A, FBXO45, MRPL18, TMUB2, SNRNP25, BCKDHA, DNAJC24, DOK1, FAAP24, PSENEN, RNF31, DTWD1, MAD2L1BP, PPWD1, FOXRED1, ILK, NUDT22, CATSPERD, PKP4, PARPBP, EIF4E2, GPR137, C5orf22, ORC3, BLOC1S3, CHCHD7, LRRC14, SLC31A1, OSTF1, C8G, FAM217B, CPSF4, USP5, FBXL15, TMEM79, PARP3, NOP9, CBX3, JRKL, TMC8, TMEM175, RUVBL2, RNF167, PIGX, ANAPC11, CNTD1, ACOT13, KIFC2, NUBP2, SYNGR4, NUDT2, BTBD6, GOLT1B, TMEM38A, POLR2A, H2BC9, NDC80, CDCA8, ORC6, ZNF576, EXOSC8, NFYA, SLC9D1, WDR62, RNF214, PSMB9, SMC4, ELMOD3, FBXL8, YBEY, SOCS4, ZCCHC17, METTL25B, UTP18, DNAI1, MGME1, IQCH, IL17RB, EIF5B, RELCH, TSEN54, PTCD2, ADAM9, ALG11, SON, SCYL2, VEZT, SDHAF2, WRAP53, DOP1A, UBN1, DDIAS, SDHA, RETREG2, RPRD1B, MEPCE, FIRRM, CNOT9, ASPHD1, IKBKG, RNMT, SLC38A6, SLF1, ACAD8, TAS1R1, NIF3L1, INO80E, EMC6, SLC38A12, CCDC137, RHNO1, C12orf60, NDOR1, POLR2H, XPNPEP3, RANBP1, CCS, TTLL5, GID4, FBH1, RELL2, ARL6IP6, SFXN2, CNTROB, CC2D1A, TIMM21, LRRC45, GID8, C9orf43, SF3B3, APLF, GTF2H1, EFCAB7, KLHDC3, TTC9C, MRRF, MCM4, SAMD15, DBI, MCM8, SF3A2, TRIP13, HNRNPA1, RAD51AP1, CEP57, ENOPH1, PXMP2, MIS12, ZNF524, POLH, CDC45, PRUNE1, RIC8A, GRK4, MYO9B, IRAK4, SYNGAP1, RASSF7, XRCC4, AKIP1, DYNLL1, CENPO, PRR11, LMLN, ATM, APAF1, CENPQ, H2AC13, H2AC11, AFG2A, SRSF11, RER1, CEP57L1, CEP95, TARBP2, ENY2, CISD1, DNAJB9, SLC25A25, CSTF1, MTREX, RNFT2, RITA1, LRWD1, B3GALT6
Column: supp_gkq1313_nar-02376-m-2010-File010.xls-Table_S3-Unnamed_1
Caption: Supplementary Data

Genes (279): ZBTB4, DEPDC4, NOP14, BRD9, CHEK2, MMUT, TRAPPC1, PLAA, TRADD, POLE, POLE3, NUDCD1, MAP3K12, SMG5, EXOSC5, CASKIN2, THYN1, HSF2BP, FAM76B, CLCN2, TMED8, OARD1, TRMT2A, HSPBAP1, TST, SEZ6L2, TRMT5, FBXW5, SRPRA, MRPL36, PIGN, POLR3K, SNRNP40, NDUFS1, FIZ1, ATG3, ITGB3BP, BAD, IPMK, DCAF16, ZNF436, HIRIP3, CCHCR1, SNRPD2, CHMP1A, CBX5, TXNDC16, CEP89, PTCD1, ALG12, SRSF2, FAM227B, C11orf71, GAK, UBE3D, ARL3, SHC1, HSPB6, G6PD, NUDCD2, PTGR3, MMAB, PUS7L, TRMT1, MCM3AP, DDX24, SESN1, ZCWPW1, MINDY1, TM2D2, ADAT2, COG4, THOC7, TAX1BP3, CCDC148, TMEM167A, LCA5L, LRRC40, H3C7, METTL18, ISG20L2, CFAP184, ALKBH4, MTERF3, SAFB2, PRKDC, GYS1, EXD1, MIX23, NSUN2, DCDC1, GTPBP2, TRMT6, AURKA, MBTD1, WDR53, KIAA0825, FANCB, RETREG3, BRF1, SLC25A11, ATPAF2, SPSB3, CCDC92, PCSK4, MORN1, HAUS8, PSME2, COA3, SEC16A, WBP11, ORC1, TMEM116, IFT25, CHDH, PRADC1, EFTUD2, HNRNPDL, PTRHD1, ITFG1, PRCP, PPIL3, PPP1R3D, PDZD11, DHX29, CUTA, FAM219A, IFT80, CCDC87, SNX5, NAIF1, DIDO1, TSLIG1, OXLD1, MRPL51, TRPT1, U2AF1L4, HPS5, DDX51, DDX54, MBD4, TLN1, NOL9, TAP1, KYAT1, FBXO15, HDAC3, SRSF9, TAF5L, USP37, ZFTRAF1, EIPR1, FBXO48, BET1L, RRP8, TXNDC9, MYO19, SART3, SDF4, CCDC59, CCDC25, DCUN1D2, DENND2B, CEP19, BRME1, SKA2, TIGD1, DRC9, SMIM7, NMRK1, NUP37, MCM7, FKBP15, RARS2, CNPPD1, ST13, MMS19, LOXL3, MIMS1, DHRS1, FGD6, TAF6, RSRC2, ATP7B, H2BC11, C2orf76, HRAS, KIF24, CEP76, TRAPPC6A, CIDEB, FKBP3, RETSAT, MEA1, XPO5, UFD1, CTC1, RECQL, TDP2, FERRY3, CTBP1, RECQL5, ALG5, AP4B1, RECQL4, TMEM127, TOP3A, PLAGL2, UBE2D3, GART, TTI1, H2AC14, H2BC13, THAP5, SETD3, HIRA, PSD, METTL4, CDK5, TIGD4, MPC2, WDHD1, IKBIP, FOXM1, L2HGDH, ERG28, ANKRD16, ZGRF1, PLAG1, TMEM59, CCDC127, NUDT6, CAB39L, RBM18, HNRNPUL2, TMEM203, P3H1, CCDC82, TMEM143, FHOD1, MEF2B, NPAT, ARPC5, LMNTD2, TP53, IRGQ, BTBD7, CDCA3, LONP1, PCNA, PASK, RRP9, DERL2, AIRIM, DROSHA, NAT9, PCSK7, MRPS27, MAP4K1, SMYD4, THAP8, CENPK, CWC15, PLEKHJ1, DDX5, ALYREF, THAP10, PI4KA, RIDA, ACTMAP, SPRING1, VPS35, GLYR1, HCFC1, TMC6, PRPF40A, HNRNPA2B1, TCP1, TMEM129
Column: supp_gkq1313_nar-02376-m-2010-File010.xls-Table_S3-Unnamed_5
Caption: Supplementary Data

Genes (769): NSD2, HNF4G, VDR, HOXB5, FOS, CIAO1, JDP2, MYCBP, ZNF691, PDLIM5, E2F5, MNAT1, ECD, FOXH1, KLF11, SP3, ZNF32, NFX1, RFX2, PIAS3, ZNF329, ZNF92, RUNX3, PRR7, ZNF696, SRXN1, NFKBIA, JADE1, HSF4, ZNF248, PLAG1, CBX3, NR3C1, CHD4, TCERG1, ELK4, NFYB, PAX5, FOXN4, ZNF202, ZNF436, TRIM14, ZNF695, BRD3, ARIH2, ZNF653, ZNF266, INTS4, TSC22D1, RNF8, ZNF670, KBTBD7, HMX2, ZNF57, MYC, ZNF184, EGR1, RBAK, ZNF75A, TAF4B, ZSCAN2, CHD1, BRPF1, RNF13, CTNNB1, ZNF568, MYBL2, MESP1, ZNF668, HIRA, NFKB2, ZNF396, ZNF282, ZNF605, CNPY3, PBX4, ZNF18, ZNF148, RLF, ZNF107, ZNF672, ZNF410, SAMD4B, HDAC4, SP4, ZNF773, BPTF, ZNF664, REV3L, ZNF687, ZNF160, STAT4, TAF12, SIAH1, KLF16, MED14, RFXANK, CAND1, ZNF214, SMAD6, HIF1A, ZNF140, USF1, ZBTB21, BMAL2, MYBBP1A, AHR, MLLT1, PRDM10, ZFP36L2, LTN1, CROCC, RTRAF, DLX4, ZNF770, PACS2, ZFAND6, NCOA2, ZBTB25, CNBP, BACH1, INSM1, TFEB, CEBPA, RBL2, ATXN2, ZDHHC17, VSX1, ZNF706, TFDP1, TFB1M, SLC33A2, MXD1, TRIM28, NR1H3, ZNF671, ZFAND5, CBX8, ZNF426, STAT5B, SSRP1, ATF4, YBX2, MEIS2, HOXB9, CRIP1, HIVEP2, HOXC8, OPTN, ETV2, NFAT5, RFX3, KLF5, JUN, CREBBP, GTF2I, UBR4, MYCL, ZNF33A, SOX10, HSF1, E2F3, RORA, GRHL3, SREBF2, SIM1, NFYA, JADE2, MAFG, MICALL1, BCLAF1, SCAND1, SAP30, ARID1A, ZNF646, POU6F1, TBC1D10B, ZFAND3, TIMELESS, LHX2, ZNF133, ZNF341, PAWR, UBTF, EGR2, LSR, ZNF593, ZNF322, DPF2, FOXO1, HMX3, ZFP69B, BANP, METTL3, SNAI1, POU2F3, ZNF766, HEXIM1, UBP1, ZNF273, SMARCE1, ASCL1, BRD2, ZXDA, NFATC1, CDR2L, ZNF589, MAFF, ZNF93, EPAS1, ZNF85, LARP1, ZNF445, GTF3C5, PMF1, IFT172, SMARCA4, ZNF382, SPIB, ZNF584, HOXB2, KLF13, TFB2M, KDM4D, MBD1, ZNF274, HEY1, ZNF76, ELF2, DLX1, ILF3, MAP3K8, ZNF100, ZBTB1, TEAD3, TTLL4, CIC, IKZF3, USF2, YAF2, DMRT2, HMGN2, TOX, ZNF239, PHTF1, TONSL, IRF5, BAZ1A, POU4F1, RFX1, TSC22D2, CREM, FOXO3, MIS18BP1, ZNF575, PSIP1, SHOX2, ZNF675, TRIP11, TAF4, SAFB, ARID3A, NANOG, ASCL2, ZNF606, RERE, TAF5, SF1, LAS1L, ZFP62, KLF6, MYF6, ZFPL1, MTA1, SART3, ERMP1, FIZ1, DPF1, NR6A1, EP300, IVNS1ABP, RNF144A, NFKB1, MLLT10, BRD7, JMJD1C, TSC22D4, ZNF335, ZNF682, ATG4B, ZNF8, MEF2B, GTF2A1, FOXF1, BHLHE40, ZNF138, TRIP13, IKZF1, DLX2, ZNF347, ZKSCAN7, HCFC2, ZNF277, C19orf25, JUND, CCT4, IER2, TP53I13, ZNF544, CUX1, BTBD6, ZNF567, TAF15, PRDM16, ZNF785, ZNF613, ISL2, ARNT2, MIER3, ZNF791, ZNF23, ZNF143, TAF3, FOXM1, FOXG1, SMARCC2, PRDM15, POU2F1, TAF1A, ZNF430, SNW1, RUFY3, ZNF800, ZBTB17, ZFP1, SIX5, ZNF7, BTBD1, BRD9, REPIN1, TRIM13, MED26, ZNF331, ZXDC, ZNF219, ZNF768, KLHL42, MED15, IGHMBP2, TRIM27, E4F1, ZNF26, KEAP1, TRMT1, ZNF786, MORF4L2, CIZ1, ZNF703, TRIP6, AKAP9, INSM2, TCF3, AFF1, LRRC14, ZNF681, CREG1, ATF5, RBBP5, SCMH1, TP73, RNF4, RNF24, STAT5A, MYB, TMEM259, PER2, NR1D2, ARFGAP2, KLF2, ZNF84, ZNF574, NR2F2, TBP, TSHZ1, RNF135, POU3F1, JUNB, ZSCAN22, ZNF688, GTF2H3, MTA2, ZNF3, HMGB2, ZNF684, FOXJ1, ZNF420, ZNF256, CSRP1, ZNF623, ZBTB49, PLAGL2, TICRR, SP1, KAT7, KLHL25, CBFA2T2, MSX1, HMGB1, SETBP1, ZNF215, YY1, CLOCK, ZXDB, MBD2, FOXD2, NR4A2, KMT5B, ZFP64, POU2AF1, TAF5L, PRDM2, DEAF1, PATZ1, PKNOX1, PHF21A, ZNF337, TRIM26, GTF2F2, MEF2A, FLI1, RNF2, ZNF142, ELK1, PER1, HDAC2, REL, SUPT4H1, IRF7, KMT2C, MYOD1, STAT1, MAZ, NCOA4, OSR2, ATF7IP, MTF2, HPCAL1, ZNF195, ZBTB20, PBX3, ZFHX4, ETV5, ETV3, ZNF443, GTF3A, TP53BP2, LMO4, NR4A3, TFAM, TAF1B, SLC25A40, ZNF526, RASSF7, ZNF74, CNOT8, ZSCAN31, CEBPG, KAT6B, LZTR1, EME2, MFSD12, ZNF446, PCGF2, SETD4, HHEX, PAX3, CREB3, E2F1, ZNF268, TRIP10, ZNF784, ADNP, FOSL1, RNF141, BRF1, PAX6, SOX13, SMARCA2, JMJD4, FOSB, ZNF236, BLOC1S1, FOXN3, SMAD4, NEUROG2, MANSC1, EZH2, FHL2, HMGA1, ZNF200, ZFP91, ZNF764, ZNF581, ZNF276, ZNF318, ZNF146, KLF9, SOX4, ZNF384, SMARCA5, TRIM24, ZFAT, ATF1, HNF1B, PRDM4, ZNF287, RORB, BARHL1, TEF, RBL1, HOXC5, HOXC6, NFE2L1, KDM3B, CITED2, PIAS4, TAF6, HAND2, FOSL2, SUPT3H, KLF7, FOXD1, HMG20A, ATOH8, RNF10, NR2F1, HMGB3, ZNF41, MORF4L1, RCOR3, ZBTB4, MIER1, ZSCAN32, ZNF689, JADE3, ATOH7, TTLL5, TBPL1, GTF2F1, TBX6, MESP2, CEBPD, GABPB1, GABPA, ACVR2A, ARID1B, SND1, MXD4, NFE2L3, TRIM33, KLHL21, CEBPB, ZNF669, SOX12, ZNF398, ZNF44, ZNF212, MLXIP, FOXK2, ASH2L, TMEM175, ZHX2, KLHL12, SUPT16H, NR2F6, SRCAP, ZNF639, GTF2E1, DBP, TCF19, CDK5, MGA, TRIM4, CBX1, ZNF431, HSF2BP, RNF115, LDB1, HOXA1, TRIOBP, L3MBTL3, TCF15, ASPH, CREB1, NFIL3, ZNF473, TRIM9, GTF3C2, ZNF264, NR2C2, ZNF576, TAF10, ZFHX3, TP53, KDM4B, CBX7, MED7, TFAP4, BCL11A, ADPGK, LITAF, CNOT3, ZNF557, ZNF692, AFF4, ZNF136, GLI4, RNF114, IRF3, IRF8, MYBL1, TADA2A, CBX5, PURA, LHX4, E2F2, IRF4, TULP3, ARID5B, MXD3, HOXB7, HOXC4, SMAD2, EP400, BMAL1, ZNF267, ZNF746, FOXN2, OTUD7B, BTAF1, UHRF1, MNX1, ZNF174, LEF1, SCML4, ZNF225, ZNF22, ENO1, GRHL1, NCOR1, HLTF, ZNF263, ZNF655, ZNF416, SMAD7, CFAP20, ZFX, ZNF497, HES6, ZNF180, SRF, ESRRA, SATB2, BHLHE22, CHD1L, RRN3, SPEN, CTCF, ZNF10, AFF2, ZMYM4, MNT, AATF, RB1, ZFP36, ZEB1, NAB1, TRIP4, CREB3L4, ZNF701, SERTAD2, ZBTB2, YEATS4, CDR2, ULK2, NUFIP2, ZNF101, IRF1, DMTF1, SP2, SNAPC4, THRAP3, DIDO1, ETS2, YBX3, ZNF519, KDM4C, RUNX1, ZNF582, MAX, DR1, PIAS1, ZNF419, PLAGL1, ZNF24, NEUROG3, RING1, RBBP9, IKZF2, SUV39H1, JARID2, ZSCAN29, CSRP2, PIAS2, ZNF141, ZNRF1, MXI1, DRAP1, L3MBTL1, ZNF354A, NR2C1, NMI, SMAD5, SMAD1, OTP, MEF2D, NFYC, NKX2-4, TRIM39, HDAC1, ZNF324, CBX6, KMT2A, ID3, NFE2L2, MLLT3, XBP1, PTTG1IP, KLF10, MIXL1, TCF12, HES1, RELA, MZF1, MBD4, ZMYND11, ARID3B, ZNF827, ZNF514, HOXA11, GFI1, ZBTB44, PROP1, PREB, ZFP3, SETD1A, HEY2, EED, ZNF490, SNAPC3, EGR3, ZNF524, SAP30BP, SMARCC1, NFIC, SOX9, ELK3, HIC1, IRF2
Column: supp_gkq1313_nar-02376-m-2010-File010.xls-Table_S6-TF_targets_of_E2F4_from_our_ChIP-seq
Caption: Supplementary Data

Genes (11): E2F7, E2F6, RB1, E2F1, E2F2, RBL1, E2F3, E2F5, E2F4, E2F8, RBL2
Column: supp_gkq1313_nar-02376-m-2010-File010.xls-Table_S7-E2Fs_family_and_its_cofactors
Caption: Supplementary Data

Genes (1966): HLA-A, GORAB, UROD, NUP88, SFSWAP, RFC4, SLC25A11, ATP5F1D, TAF5, ATP5MG, NUCKS1, ZBED5, WBP4, DUSP10, OTUD6B, CCNT1, CEP43, CCDC7, UBQLN1, MRPL42, MED30, LNPEP, TMEM167A, TMEM138, RNF41, UHRF1, SLC17A5, H3C2, ADNP, TMEM50A, RLF, MRPL15, AIP, DNAJB9, GADD45G, PDCL, NR4A2, ALG5, POLD4, MLLT3, PTBP1, RAD54B, DCAF11, H2AC12, TOP2A, PIGW, MRPL57, MX1, RO60, NOP56, MAPK6, POLDIP3, KIF23, SFXN5, ZHX2, C3orf38, PAIP1, PA2G4, PGAM5, ZFP36L1, KRR1, SAP30, TCERG1, SKAP2, ADAT3, KBTBD6, RSPH3, MBTPS1, SLC33A1, ZXDC, ANKRD13C, ING1, SLC16A11, TLE4, SMC2, HLA-DRB1, ITGAL, CHAMP1, PKNOX1, SLC35A5, NUDT6, RBM34, PIGF, AOPEP, ERP29, DCAF7, UBXN8, NFKB2, YBX1, SLC30A7, LENG1, ZC3H3, ZNF778, KBTBD8, SEC24C, ESYT1, PPM1A, EGR2, ZNF425, NFE2L3, ZNF184, TSFM, DPAGT1, VPS11, PAF1, LARS1, GOLM2, FBXO8, CREB5, LNPK, MYH9, EXO1, NOL8, SCAF4, RAB4B, CSNK1A1, STK11IP, SENP3, NUBP1, H3C11, RNF44, EIF2S1, RFX5, RPL30, H4C2, PCBP1, AP4B1, PPOX, CPLANE2, RTTN, TOR1AIP1, BCAP31, TSPYL4, GTF3C4, HLA-DPB1, CYP51A1, CCT2, FDFT1, CASP8AP2, H2AC18, ATP1B3, QPCTL, SNX24, RBM8A, PIK3R4, RAD9B, NEURL4, COQ10B, NDUFA13, KCNQ5, PCLAF, PMS2, ESF1, MAN2C1, H2BC17, RPAP3, EXOSC2, ZNF655, H2BC3, H2AC20, IGF2R, TMEM14C, UBB, AZI2, PPIG, PNPLA6, USP38, SGTA, RAB1B, ZNF709, NADK2, CMC1, MAD2L1BP, MYC, GNL3, SESN2, H2AC13, RAF1, SMYD4, TRMT61B, H4C14, HEXIM1, WASHC3, METTL15, PYM1, TRUB2, ARID4A, H1-3, ASXL1, CDC25A, UGGT2, LCOR, OAS2, FAU, SLC25A40, ACTR3, RPL35, ZC3H15, ATAD1, TRNAU1AP, PUS7L, CHMP1B, E2F2, GGCT, DUSP1, EID1, ERCC8, LRSAM1, CCNL1, NDUFS5, MOB3A, SAP30L, MPV17L2, GNL1, RBM5, TTL, TXNDC12, LCP1, CBX3, ACO2, NFKBIL1, TTI1, SFT2D3, MYO19, ZFAND5, MRPL11, TIMM10, VTI1A, ZNF114, CSRNP2, NMT1, ASB7, CXCR4, ZNF624, EN2, CPSF2, TMX4, ABHD8, CTCF, PIGL, CIAO2A, ECE2, YWHAQ, TRMT112, RBM22, ANAPC10, CD53, SCT, IFITM1, GTSE1, DNAJA1, DLGAP5, C14orf119, TOB1, ATF1, SIN3A, POLA2, DHX40, PEX13, DNAJB4, PPP2R5A, H4C4, DDX10, DARS1, PPP2R3C, GLO1, SBDS, DDRGK1, SGMS1, IFIH1, PALB2, FBXO33, BTAF1, BNIP1, RPS15A, DAZ1, SLFN5, CLTC, GNS, LRRC45, TOMM5, PHIP, YTHDF2, RPS13, ZNF74, PMAIP1, SLC35B2, ZNHIT3, SLC38A1, LEMD3, SP1, FOXRED2, TRIM33, MRPL51, KCMF1, MED22, HSPA9, MRPL44, ITGB2, DCAF17, GABARAP, EIF3K, RPL36, NSMCE3, MPND, ST8SIA4, ID1, JMJD8, RNF5, THAP9, FANCL, CCHCR1, BPNT1, TUBGCP3, NEIL3, DNAJB11, H4C6, DHX35, G3BP2, GLCE, FOXP4, EYA3, ATP1B2, UTP15, CHEK1, TLCD1, DPP3, LSM4, RPL12, ZNF581, FKBP3, BMP2K, DDX23, TAPBP, COX17, DOCK8, CDK6, UQCRC2, CNNM2, MTMR4, NR4A3, AMDHD2, SAMD10, MSH6, SRSF5, DDB2, FAS, TPMT, DCAF1, NAT10, PRIM1, KMT2E, TRAF7, ZNF346, CTDSPL2, AIMP2, TRIM13, BRCA1, PLA2G6, ZBTB41, HMGB2, ZNF25, SMG7, GET3, LUC7L3, SPATA2, FLNA, AP4E1, RABEPK, NREP, PGBD4, CTNNBIP1, GATA3, SPRY4, PPIB, AJUBA, TANK, VPS33B, HSPA1L, AHCYL2, TOP1, SMAD4, PSMB8, CTH, PLEKHB2, ZNF503, MAK16, MED10, MEMO1, B2M, FNTB, ALG8, XKR8, PPP1CB, EPS8, GORASP2, TAF4, TCHP, ATF7IP, DR1, RPSA, TEX9, AGA, ERI1, ZDHHC16, HNRNPUL1, PPM1D, MAP3K12, COXFA4L2, TBCD, ITGB8, NOP2, CISD1, BAG3, CYCS, ISCU, TGFBRAP1, CRY1, KLHL22, NACA, RPS12, PPP3R1, DBP, RPL17, ZNF451, TBP, YWHAE, KBTBD3, PPCDC, IPMK, RNF34, CBLL1, PLEKHA3, MCM3, DEGS1, IFT20, IREB2, ORC1, NRL, CDC27, COL6A1, ZW10, USP37, LSM14A, HSPA13, WWOX, GTF3C5, PRMT1, NDUFAF3, C8orf33, XYLT1, TBX6, HNRNPC, H2BC15, SELENOI, MACC1, H3C3, KIF22, USPL1, HDHD5, XPC, BCL7A, ARF6, HSPB6, MGST3, UBE2J1, BMPR1A, EXOC6, UBA2, CDKN2C, ZC3H10, SPCS1, RAB33B, TMEM184B, EEF1B2, FH, KASH5, COPS9, DAGLB, SLC31A1, HERC1, CCDC90B, NUP43, PNRC2, BLNK, EIF2S3, NSD3, ZNF547, LDHB, RCC1, RFX4, TTC13, LETM2, NFATC3, TOR3A, CMSS1, ANKZF1, ALG10, GABPA, H3C1, XBP1, UBE2N, ARMC1, SRSF6, RXFP3, IDI1, TBCB, ETS1, EIF3D, CEP95, GMNN, HLA-C, ARRB2, AAAS, GTF2H1, LLPH, RNF167, ORC5, TTLL11, FEM1A, HCN3, POLRMT, ODAD3, SLC3A2, CD44, STOM, KIF11, RFX1, GTF2A1, CENPQ, RPRD1B, CDC14A, CDV3, LCMT2, SGSM2, RTCA, LRRC57, CNOT1, NME1, EEF1AKMT3, TK1, MRPL40, COPS5, UNC45A, ARL6IP1, LIG1, IER5, ZNF48, CEP55, XTBD1, ZC3H13, DHX8, ARFIP2, ZNF827, FLYWCH2, SNRNP35, RAD21, RFC1, SAP18, GIN1, AZIN1, HS6ST3, YPEL3, KAZALD1, CLCN3, BRIP1, CWF19L1, TM7SF2, MRPS9, PIK3R2, SERINC5, SELENOT, PRC1, DLAT, FNBP1, IWS1, TFB1M, RSRC2, GEN1, CMC2, MTERF3, SSBP4, ERCC5, MYL12A, SEC61G, SPAG1, FYCO1, GUSB, HES1, COL4A3, ADAM9, IRF2, GTF2IRD2B, MSL3, CKS2, SNAP23, RPL19, EED, HSPD1, RPS6KA5, MORF4L2, MLH1, ATAD2, AURKA, BLOC1S3, AATF, LDHA, ARMC5, KHSRP, LSM3, TRIM23, H3C7, TMSB4X, COQ7, METTL9, CALU, HSPH1, FASTKD5, NIP7, SNX5, MACO1, H2AC15, SPATS2, MCM7, HMGN3, GABARAPL2, RPS19, CSTF2T, WTAP, ABR, ZNF707, USP1, ACTMAP, LARP4, RIF1, CENPI, MRPL17, MANF, PIGU, RPL6, ZCCHC7, H2AC4, TCAF1, RBM15B, UBE2B, ZNF747, OBI1, DCAF16, SF1, PRCC, CD69, CENPU, CIT, ARL6IP6, CWC15, ANKS1A, BOD1, HAUS6, GMEB1, H3C8, ITSN2, RIMOC1, ZNF22, MROH8, KIF18A, RPL36AL, MORC3, ZFP91, JPT1, COP1, FHIP1B, GNPTG, HNRNPK, TMEM132D, TMCO6, PTPN13, MED18, DHFR2, RNASEH2A, TPX2, DERL2, ST3GAL6, POLR2A, NCAPD3, NOP58, ACOT13, PRIM2, ATF5, CEP250, CCP110, FAM111B, DRG2, GOLGA4, RACGAP1, ZNF552, CEBPG, RNF125, NUDC, SLC25A19, MRPL1, DENND4A, STK11, PRPF4, MZT2B, SLC33A2, TXNRD1, PSMC3IP, SYNGR4, AP3B1, LONP2, CAP1, EXOSC8, USP3, ZPBP2, MCM6, NPAS3, NPEPPS, UMODL1, HLA-B, EEF2, EIF1AD, PPFIA3, PSMB1, H4C16, SLC2A8, TLE6, SLC16A13, ZNF480, DZIP3, CIITA, RPL18A, PSMA6, ATF2, PIAS1, PMVK, TRAPPC4, TMEM116, AKAP11, ETAA1, XRCC4, DDX42, EXO5, GCN1, LIAS, MRFAP1, SKIL, TRIM39, RPS3A, NUP153, DHFR, PLK4, RPS16, ZBTB5, FBXO15, EIF1B, SPEF2, ARRDC3, ARHGAP21, UBE2D3, SMIM12, PAPOLA, MYNN, TCP1, DTL, DMTF1, TNPO1, PPP1R3D, CARD8, DPYSL2, H4C8, SRRM1, STYX, DTYMK, ERN1, CFAP20DC, TMUB2, PWP1, EMG1, TRAPPC1, SRSF8, TMEM68, CCDC134, HSPA8, UMPS, EIF4G2, ZNF354B, MGMT, EDRF1, UVRAG, RIBC1, DDIT3, BRD2, H2AC21, PSMA3, NFE2L2, KPNB1, MAP4K1, ZBTB4, BACC1, ZDHHC2, SUPT3H, ZNF576, BPY2B, CENPA, FIRRM, SHARPIN, ITPR2, PRKDC, RPL14, NOA1, TMX3, TERF1, FBXO9, TMED5, MYBL2, PLEKHJ1, PEX2, CCNT2, DDX21, CDK5, UBXN4, STK35, RETREG3, LY96, LSP1, CDKN3, UBE2Z, PPP2R1A, TNFRSF17, TBC1D5, AHI1, FANCA, MOB1A, MSRB2, PLAG1, NDUFB6, PIGY, PPP1R15B, SNX6, C5orf34, PABIR2, BACH1, PBK, IRX5, FAM216A, NUP210, EXTL2, CCDC15, MFAP3, TP53, DCLRE1B, SCFD2, SART3, CLHC1, DCUN1D3, FCER2, AGBL5, AIM2, KPNA6, C6orf62, FANCF, CFAP20, GNB1, SLC15A3, STXBP5, TLR1, CACNA1E, CRTAP, CERT1, MARCKS, CDC26, H4C1, RFX3, DHX15, HERPUD2, GOLGA2, PRP4K, CDC123, CLTA, EBF1, RGL1, TMEM97, ARGLU1, IFT80, RABGGTB, HLA-DPA1, CEP89, ARID3B, C1orf174, PAFAH2, RNF138, ATPSCKMT, SLC39A9, MEIS2, AKT1S1, PSMA5, EZH2, PPP6C, CREB1, MDN1, NAP1L4, UQCR11, EME1, SLC39A7, FLAD1, TMCO4, SF3B5, MRPL37, SECISBP2, HEXIM2, PABIR1, COX18, BRMS1, HADHB, CYB5B, MRPS16, SLC25A23, TRIR, OXA1L, RMDN3, CWC25, ALS2, H2BC9, EMC6, CPAP, CD63, DNAJA3, STAM, NAMPT, AGFG2, TYK2, KPNA4, PRDM10, NANP, RPS11, PRIMPOL, ZNF417, VPS13B, RRM1, OXSR1, KYNU, NXT1, EID2B, FOXM1, ALKAL2, UBE2T, TMTC2, ANKRD17, SH3RF1, LRRC42, H2BC13, PHF20L1, H2AC8, CCL5, TTI2, SELENOW, ARMC6, MSH3, PRPF18, ERLEC1, GPC3, APOO, SDHAF3, RAP1B, MPC2, CCDC126, CENPF, TNF, MASTL, DNAJB5, TIGD1, PDS5A, BEND6, GOLGA1, HADH, RUMY4, GINS3, SERP1, MRPS11, YME1L1, PHF8, PGK1, DEAF1, MCUB, TMA16, PDCD7, KCNC4, CENPH, TFRC, H1-5, APEX1, CDC23, RARS2, MRPL18, ZNF287, TIMM21, WBP1, TM2D1, DYNC2I2, ZCRB1, C2orf69, CCL3, RNF121, MGAT2, RPL39, PER2, RRN3, NAPG, ELF4, LIMD1, TGOLN2, ATP5MC1, PTMA, CDKN2D, TRAPPC3, RPS27, ESPNL, XRCC2, CANX, TFB2M, GOLT1B, WDR18, NSF, ELOC, NFX1, CHMP1A, RPL11, H2AC17, RPL28, GAPDH, N4BP1, MAP3K11, SLC12A2, COX7A2, ATP6V0A2, RPS27A, MSH5, DCTPP1, MMS22L, SNRPC, MPZL1, H3-3B, CCNA2, CHURC1, FKBPL, MCM2, TAF15, DRC8, FAM76B, ZDHHC5, H2BC14, CDK4, ITPKB, TRAF1, BRME1, FGR, BRMS1L, DAP3, B9D1, LTN1, IKBKG, CPOX, MCM8, RPL4, SUPT6H, UEVLD, DFFA, MOB1B, CBR4, FAF1, SMC3, LYPLAL1, OAZ1, TAF6, H2AC11, TMED10, DAD1, TASL, ISG15, TMEM59, ATXN1, PEX11B, H2AC7, TYW1, PSMD3, FUZ, SRSF2, SAE1, ERP44, PRKAB2, NUSAP1, ACOT8, TMEM258, PPAT, CNPPD1, ZNF3, KAT7, RPS23, UGP2, SMARCAD1, UBR4, SEC22A, SKA2, BCL2A1, PGM2L1, TBX1, OR51A4, LBR, KCNK1, ZNF16, POC1A, S1PR1, RNMT, SLC5A6, KATNBL1, PSIP1, POC1B, LRRC40, PFAS, USP4, R3HDM1, H2AC14, WARS2, H2AC16, MED26, TPP1, NOP16, SAXO6, COA1, BOD1L1, KCNN4, DTX3L, THAP6, AK7, ANAPC1, ZC3HAV1, FBLN1, ELP3, LSM5, PMEL, ATP6V1D, PPP2R2B, PHB1, CAMK2D, IPO11, TTF2, DBF4, RAPGEF1, DDX50, PTEN, LCE3B, UBE2M, CYB5D1, EIF4A1, GOT1, CD86, ZMYND10, SRGN, GTF3C2, ABCE1, CDK19, CPT1B, ELOB, H2BC21, TNFAIP1, POLR2G, GFOD2, NIPBL, ATG13, RNF135, GPR15, EIF3E, SMARCE1, TMEM106C, PPP2R5E, PSMD7, DUSP4, TIMM9, SEPSECS, GSTO2, BAG6, MPLKIP, ATP6V1A, KCNN2, H4C3, LRPPRC, NDUFS6, RCSD1, ZNF775, PRDX1, SSR3, MYD88, MUS81, JUN, SLC39A8, TMX1, LRR1, GCFC2, CBX5, RFC5, PACS1, STIP1, AMD1, PKN2, CDC6, ASPM, NCK1, H1-4, WDR33, INTS5, CFAP410, COX7C, RPRD2, PRPF38A, ATR, RPA2, BPTF, NRDC, ID3, SLC2A4, MTRFR, ZFP3, ATF4, SGCE, NUP155, SEC31A, CSNK2B, PPM1B, NDUFAF7, RPS14, NSUN4, SF3B4, BET1L, HOXA10, RBL1, MZF1, SLCO5A1, GFER, HMGB1, HOXD11, KBTBD2, RCC2, SNX14, YARS1, PAX1, NFKBIB, SUCLA2, GART, PTGES3, H3C12, WDR75, ICAM5, POLD3, UFSP2, SMC4, RETREG2, APAF1, CBLB, AKR1A1, WDHD1, INIP, TCEANC2, COPS3, RUSC1, BLM, LRRC2, RHOA, ZNF688, DLG4, ELP2, CDC20B, RTN3, ZZEF1, ANKRD39, DMXL1, PAGR1, RPS15, KCNAB2, PRRC2C, DENND1C, CUL3, SMCR8, ZNF575, HNRNPA2B1, POLR2I, RPL7, RAB3GAP2, C11orf65, UBALD2, CDCA3, NPAT, FGF9, H2AC6, PRADC1, KCTD20, H2BC5, GCSAM, GALNT2, LDLR, RRAS, IKZF3, F8A1, HNRNPU, NUMA1, ZNF84, PHF1, SUGT1, DGLUCY, ATP6V1F, MARF1, HMBS, MIS12, MNT, CDCA7L, AP5S1, ZNF318, ODC1, FEN1, SPAG5, INKA2, PMS1, MFAP1, CYTIP, PPP1R10, CD80, ANP32E, BLOC1S6, CLASP1, HOXB4, BIRC3, CDCA8, CKAP2L, APBA3, MMADHC, MRPL36, MGAT1, TARBP2, FMR1, BUB3, C11orf58, PLEKHH3, SNX15, GNA13, METTL4, TCF7, TTBK2, EXOSC9, WNT7A, TRIM37, SNRPD2, P2RY8, ACTL6A, ABT1, RTKN, SNRPD3, RANBP1, HNRNPA0, ILF2, EPHB1, SUFU, WDR83OS, SEMA4F, IRAG2, HECTD3, BANF1, LATS1, SMARCC1, LTA, ZNFX1, KDM5A, PGAP1, H2AX, BIRC6, NUDT15, FBXO5, FBXO30, LYRM4, TRIM35, MBD2, TIMM17A, CSE1L, OIP5, PRMT3, ZMYND8, DSN1, ATAD5, E2F3, TNFRSF13B, TIMM44, PIM1, ACAD9, CLDND1, HDLBP, NALCN, NAA16, ESRRA, COX14, PAX5, CCL3L1, ISG20L2, RBM12, FANCD2, EIPR1, MAGOHB, SF3B1, MRPS35, B4GALT1, CCDC47, SUPT4H1, WASF2, ATP6V0B, TROAP, TNFRSF10B, ELL3, TBC1D15, VIRMA, RIOK1, TM9SF3, KNTC1, PEX3, POLE2, GABPB2, ARID1B, MMUT, MRPS18C, CSTF1, PCNT, PSME3, TRPV3, THAP5, AP1S2, PAN2, SFPQ, SPC25, VIPAS39, UBC, EHMT2, RBM14, STIL, IRF7, DCPH1, METTL26, BTG1, ORC3, CBX7, RPS18, LPXN, PTPN23, POMP, HSPA1B, PRDX5, ZCWPW1, NUP62, VRK2, AASDHPPT, RAP2A, GUCD1, RPL32, MTO1, TRMT13, RPLP0, FAF2, RPL21, ENKUR, SCYL3, ZMPSTE24, CEP97, HSPA5, JUNB, ROCK1, TAF11, CRADD, CAND1, LPCAT3, CHORDC1, POLR2J, FANCG, ARHGEF7, RPL13, LRRC46, SH3GL1, RFTN1, YIPF2, GANAB, EXOSC10, FIGNL1, TRA2B, INO80, GTF2F2, IL7, ZNF443, CEP135, CHCHD2, TOB2, ZNF800, RMND1, POLA1, BRCC3, ENOPH1, ASF1B, RPL23A, PDCD4, ZFC3H1, SNRPA, CCT7, SMG1, TBC1D2B, HMMR, YTHDF3, VPS25, CLEC2B, DCAF8, SOCS4, TMEM60, SRBD1, NME6, ERRFI1, BUD13, NASP, RAN, NAA10, BCLAF1, NMRAL1, SLC20A2, AEN, POFUT2, DNAJC4, WDCP, MRPL4, AFF1, CDC25C, TRIP11, SLC16A1, PRPF6, CENPN, USP32, GOLPH3, ROM1, NUP133, COPS4, RPL29, TRIM11, EPM2AIP1, RBM15, BCL2, METTL13, SECISBP2L, PPP1R15A, JMJD1C, WDFY2, SPAG7, MEX3C, LRTOMT, ZNF791, TAOK2, MIMS1, ACYP1, SLU7, PIAS3, CENATAC, OSGEP, GBF1, UBA5, MGME1, NGRN, CREB3L4, NUP160, RPL24, PSMC3, RXRB, ESRP2, TIA1, THADA, ZNF473, CLK1, TMEM186, ESS2, G3BP1, FDXR, TAF9B, MTMR8, EAF2, ABCD2, HSPA4, CCT8, WDR24, VPS35, CRACR2A, COX8A, GGA1, RPS10, GTPBP1, PPP2CA, ZNF490, ZNF644, DARS2, SINHCAF, ARHGAP11A, POLR1G, TSLIG1, SIDT1, HNRNPL, MYO1E, ICE2, LRRC14, TAP1, MAPK1, NETO2, HOMEZ, GBA1, FUBP1, ZC3H7A, ACTR1A, HELLS, BCL2L12, HOMER1, PLK1, RNF168, ATP10D, SETDB2, CYP20A1, HCFC1R1, SUMO1, FOXN2, AGGF1, ATP5F1A, ZSCAN32, NUDT2, GPSM3, COMTD1, DCTN5, HMGCS1, RPLP1, EOGT, CDH18, WDR12, SEPHS2, XRCC5, ANKFY1, EMX1, HACL1, SLC35F5, PEX5, FER, ZNF512B, TRIAP1, RHOH, ENSA, ANXA6, ZCCHC17, SCFD1, SND1, NAB2, TXNDC9, CLEC17A, THAP7, SFXN2, ZNRD2, SASS6, H4C13, PSMB3, MAST2, PIH1D1, HSF2, ZNF236, ZNF646, WDR74, FOXD1, PNRC1, LENG9, TMEM109, FBXW11, PTAFR, BBS10, PSMC4, USP15, RRP15, SNRPG, TMEM106A, CNTROB, ISOC1, TCTN2, TERF2IP, HIPK1, TRAFD1, LMNB1, HSP90AA1, TTLL5, SRSF3, NAPRT, CKAP2, PCF11, PRKCSH, CSTF3, RFC3, RALY, ZMYND12, COXFA4, SRSF1, PPP1R21, C19orf47, TMED2, SP4, NEK8, MSH2, ITPKC, ZC2HC1C, IRF2BP2, MIIP, RBM42, ATF6, ETV6, ATL3, PPP2R3B, SRP54, NKIRAS1, ARHGDIB, LNX2, AKIRIN2, DYRK3, HSP90B1, ESCO1, FCHSD2, CYBRD1, GNG5, STK4, UBL3, RIC8A, CCDC6, SLFN11, NUP85, KANSL2, RPL31, VTA1, H4C5, SDCCAG8, ANXA7, ATP5F1E, EFHC1, TMEM14B, DDX17, ANAPC15, CHAF1A, ERH, YEATS4, CDC45, GRK6, WASL, MYO6, ZNF428, CUTA, ZNF622, DCXR, BCS1L, PCBP2, HNRNPA1, AGPAT1, PPP2R5C, GON7, SLAMF7, SIAH2, POLR1D, TUBG1, NARF, WRAP53, DHTKD1, FBXL18, PPWD1, TBPL1, HMGCR, E2F7, INHBB, TAF7, RPL27, CACYBP, PDAP1, NBR1, FAT1, SUPT16H, CDC37, NDUFAF1, CARF, SGF29, KIAA0753, NUP93, USF1, LRRC20, MASP2, TP53BP1, MTARC2, SKP2, SLC7A11, TPM3, TAF6L, GTPBP2, RBBP4, PPCS, NUP98, SF3A2, POLR2H, MANEA, ZNF565, ARL3, ACIN1, GIT1, UFL1, DPH5, NUP42, BCL2L1, MIS18BP1, HLA-DRA, CPNE8, ZNRF1, SMC1A, ANKRD11, NAGA, MCM5, RPL10A, NCAPG, RPS17, PDP2, SDF2, MMAB, AFG1L, RBM26, RECQL, TRA2A, MTG1, MDH1, COG3, NOPCHAP1, BRCA2, EOMES, C12orf57, H2AZ2, SAFB2, MTHFD1L, BLOC1S1, BRD8, MALT1, COQ8A, HLA-DQA1, MAN2A1, MCAT, HACD2, PER1, ABCA7, B3GNT7, ORMDL1, ATG5, SLC26A2, COX20, RPS6, FRG1, KDM4C, OPA1, RABL3, TMEM179B, EIF3C, FOSB, FERRY3, DDX46, PTP4A1, BORA, HMGN2, MCM4, CBY2, CD22, CDK17, TOGARAM1, BSG, CETN3, TXNL4A, MOB4, GTF2B, TIFA, THBS3, RANBP2, IPO7, DNMT1, CDCA4, CITED2, AP3S2, SAC3D1, CUL2, INSIG1, PPP1R2, RFC2, PHKB, H1-2, NEU1, MRPS30, HSPA1A, RPL18, INVS, EIF2AK3, RHBDD3, CHMP6, HOXB7, DDX3X, ZNF143, VPS26B, MAT2A, CDKN1B, METTL25B, RAP2B, AP1M1, EFNA5, UBE2C, CASC3, CFL1, NDUFB1, NDUFC2, RAD54L, DDX24, CDC50A, LRRC1, H2BC12, SSRP1, TRAF5, SS18, BET1, TYSND1, SDE2, MRPS25, UBP1, ISOC2, MIDEAS, IMMT, KIF15, ATP5IF1, BBC3, CHRAC1, MBD6, WDR62, PPID, NMI, DCP2, LRP5, DMC1, USP39, SPTLC2, SLIRP, BAZ1A, ZNF79, PIGG, MGAT3, FBXL8, TCAIM, NAGK, PHB2, ATM, MTRF1L, NUDCD1, PLAGL1, FHIT, PIK3R3, ZNF668, RGS1, CCDC83, RAB1A, UBAP2, NSL1, METTL18, TGIF2, ALDH6A1
Column: supp_gkq1313_nar-02376-m-2010-File010.xls-Table_S8-Unnamed_5
Caption: Supplementary Data

Paper: PMC3089461 (part 1 of 2)
